Paper: PMC5013309
Gene lists read by software from the paper's tables and supplementary files (Rummagene). Names were converted to human gene symbols, whatever the organism studied; row order is not kept.

Column: 10.1074_M116.058552_mcp.M116.058552-3.xlsx-Host_Int-Gene
Caption: Supplemental Data
Genes (321): AARS1, ACAT1, ACIN1, ACLY, ACSL4, ACTA2, ACTBL2, ACTC1, ACTG1, ACTN1, ACTN4, ACTR2, ACTR3, AHCY, ALDH18A1, ALDH1A1, ALDH1L2, ALDOA, ALDOC, ANXA1, ANXA11, ANXA2, ANXA5, ANXA6, ANXA7, AP1B1, AP1M1, AP2A1, AP2B1, ARF1, ARF4, ARHGEF6, ARHGEF7, ARPC1B, ARPC2, ATAD3A, ATAD3B, ATP1A1, ATP2A2, ATP2B4, ATP5F1A, ATP5F1B, ATP5F1C, BAG2, BCLAF1, CAD, CALR, CAP1, CAPN1, CAPN2, CAPNS1, CAPZA1, CAPZA2, CAPZB, CCAR2, CCT2, CCT3, CCT4, CCT5, CCT6A, CCT7, CDC42, CFL1, CLIC1, CLTC, CNN2, COPB1, COPB2, CORO1C, CRTAP, CSNK2A1, CTSB, CYB5R3, DARS1, DAZAP1, DDB1, DDOST, DDX21, DHX9, DOCK7, DYNC1H1, EEF1A1, EEF1G, EEF2, EHD2, EIF4A1, EMD, ENO1, ERH, ESYT1, ETFA, EWSR1, EZR, FASN, FBL, FERMT2, FKBP10, FLNA, FLNB, FLNC, FSCN1, FUBP1, FUBP3, FUS, G6PD, GANAB, GAPDH, GCN1, GDI2, GIGYF2, GIT1, GIT2, GLB1, GLS, GLUD1, GNAS, GNB1, GNB2, GOT2, GPI, GSN, GSTP1, H1-0, H1-2, H1-4, H1-5, H2AC4, H2AC7, H2AX, H2BC21, H3C15, H4C1, HADHA, HEATR1, HLA-A, HNRNPA0, HNRNPC, HNRNPF, HNRNPK, HNRNPL, HNRNPM, HNRNPR, HNRNPUL1, HSD17B10, HSD17B12, HSD17B4, HSPA2, HSPA4, HSPA5, HSPA8, HSPA9, HSPB1, HSPD1, HSPH1, IDH2, ILF2, ILF3, IPO5, KHSRP, KPNB1, LDHA, LGALS3, LMNB1, LRP1, LUC7L, LUZP1, MACROH2A1, MAP1B, MATR3, MDH2, MLF2, MSN, MYH10, MYH9, MYL6, MYLK, MYOF, NAT10, NCOR2, NDUFS1, NONO, NOP56, NOP58, NQO1, NUMA1, NUP205, NUP214, NUP88, NUP98, P3H1, P4HA1, P4HA2, P4HB, PABPC1, PABPC4, PCNA, PDCD6, PDCD6IP, PDIA3, PDIA6, PDLIM7, PEAK1, PEF1, PFN1, PGAM1, PHB1, PHB2, PHGDH, PKM, PLOD1, PPFIBP1, PPIA, PPIB, PPP1CA, PPP1CC, PRDX4, PRDX6, PRPF40A, PSMB1, PSMB4, PSMC2, PSMD3, PTBP1, RAB10, RAB14, RAB1A, RAB1B, RAB3B, RAB6A, RAB7A, RACK1, RAE1, RAP1B, RAVER1, RBM14, RBM25, RBM39, RBMXL1, RNH1, RPF2, RPL10A, RPL11, RPL13A, RPL15, RPL18A, RPL21, RPL26, RPL3, RPL4, RPL5, RPL6, RPL7A, RPL8, RPN1, RPN2, RPS12, RPS16, RPS2, RPS3A, RPS6, RPS7, RPS8, RSL1D1, SAP18, SEC16A, SEC23A, SEC61A1, SERPINH1, SFPQ, SHMT2, SLC25A11, SLC25A3, SLC25A5, SLC25A6, SLC3A2, SLTM, SRSF3, SSRP1, STT3A, SUPT16H, SYNCRIP, TAGLN, TAGLN2, TBL3, TCP1, TFRC, TIAL1, TKT, TMPO, TNRC6B, TOP2A, TPI1, TUBA1B, TUBA1C, TUBB, TUBB2B, TUBB3, TUBB4A, TUBB4B, TUBB6, TUFM, TXNDC5, U2AF2, UBA1, UGDH, UGGT1, UGP2, UQCRC2, VARS1, VDAC1, VDAC2, VDAC3, VWA8, WARS1, WDR1, WDR36, XRCC5, XRCC6, YWHAE, YWHAG, ZNF326

Column: 10.1074_M116.058552_mcp.M116.058552-3.xlsx-Filtered_Non-specific-Gene
Caption: Supplemental Data
Genes (1196): A2M, AAAS, AATF, ABCC8, ABCD3, ABCE1, ABCF1, ABCF2, ABHD10, ABLIM3, ACAA1, ACAA2, ACACA, ACAD9, ACADM, ACADVL, ACBD3, ACO1, ACO2, ACOT2, ACOT7, ACOT9, ACSL3, ACTL6A, ACTR1A, ADAMTS1, ADAR, ADD1, ADD3, ADSL, ADSS2, AGK, AGPS, AGRN, AHCTF1, AHNAK, AHNAK2, AIFM1, AIFM2, AIMP2, AK3, AKAP8, AKAP8L, AKR1B1, ALB, ALCAM, ALDH1B1, ALDH2, ALDH4A1, ALDH7A1, ALDH9A1, ALYREF, ANP32B, ANPEP, ANXA4, AP1G1, AP2A2, AP2M1, AP2S1, AP3B1, AP3D1, AP3M1, APEH, APEX1, APMAP, APOBEC3C, APOD, APPL2, APRT, ARCN1, ARF6, ARG1, ARGLU1, ARHGAP1, ARHGAP21, ARHGDIA, ARHGEF17, ARHGEF2, ARL1, ARL6IP5, ARL6IP6, ARPC1A, ARPC3, ARPC4, ARPC5, ASNS, ASPH, ASTN2, ATIC, ATL3, ATP13A1, ATP5MF, ATP5MG, ATP5PB, ATP5PD, ATP5PO, ATP6V1A, ATP6V1B2, ATXN2L, AZGP1, BANF1, BAZ1B, BCAP31, BCAS2, BOP1, BPNT1, BRIX1, BUB3, BZW1, C1QBP, C3, C4A, C5, C6, C7, C8B, CACNA2D1, CACYBP, CALD1, CALU, CAMK2D, CAND1, CANX, CAPRIN1, CASP14, CAT, CAV1, CAVIN1, CAVIN3, CBR1, CBX3, CBX5, CCAR1, CCDC9B, CCNL2, CCT8, CD109, CD44, CD81, CDC37, CDC5L, CDK1, CDK11B, CDK9, CENPV, CEP170, CFL2, CGAS, CHCHD3, CHD4, CHMP4B, CHTOP, CIRBP, CKAP4, CKAP5, CLCN2, CLIC4, CLTA, CLTB, CLU, CMPK1, CNBP, CNDP2, CNN1, CNN3, CNOT1, CNOT12, CNP, CNTNAP1, COIL, COL12A1, COL15A1, COL18A1, COL1A1, COL1A2, COL22A1, COL5A1, COL5A2, COL6A1, COL6A2, COL6A3, COLGALT1, COMT, COPA, COPE, COPG1, COPS5, COPZ1, CORO1B, COTL1, CPNE1, CPNE3, CPSF1, CPSF2, CPSF6, CPSF7, CPT1A, CPT2, CRYAB, CS, CSDE1, CSE1L, CSNK2A2, CSNK2B, CSPG4, CSRP1, CSRP2, CTCF, CTNNA1, CTNNB1, CTNND1, CTSA, CTSC, CTSD, CTSK, CTSZ, CTTN, CUL4B, CUX1, CYFIP1, CYP51A1, DAB2, DBN1, DCAF13, DCD, DCTN1, DDX1, DDX17, DDX18, DDX23, DDX24, DDX27, DDX28, DDX39B, DDX3X, DDX3Y, DDX41, DDX5, DDX50, DDX54, DDX6, DECR1, DEK, DES, DHCR7, DHRS4, DHRS7, DHX15, DHX30, DHX36, DHX38, DIP2B, DKC1, DLD, DLST, DNAJA1, DNAJA2, DNAJA3, DNAJB11, DNAJB4, DNAJB6, DNAJC10, DNAJC11, DNAJC13, DNAJC3, DNM1L, DNM2, DNTTIP2, DPM1, DPYSL2, DPYSL3, DSC1, DSG1, DSP, DST, DSTN, DYNC1I2, DYNLL1, EBNA1BP2, ECH1, ECHS1, ECI2, ECPAS, EDC4, EEF1B2, EEF1D, EFEMP2, EFTUD2, EHD1, EHD3, EHD4, EIF2S1, EIF2S2, EIF2S3, EIF3A, EIF3B, EIF3C, EIF3D, EIF3E, EIF3F, EIF3H, EIF3I, EIF3K, EIF3L, EIF3M, EIF4A3, EIF4B, EIF4E2, EIF4G1, EIF4G2, EIF4H, EIF5A, EIF5B, EIF6, ELAVL1, ELOVL1, EMC1, EMG1, EMILIN1, ENY2, EPB41L2, EPRS1, ERAP1, ERGIC1, ERGIC2, ERLIN1, ERLIN2, ERO1A, ERP29, ERP44, ESD, ESYT2, ETF1, ETFB, ETFDH, ETHE1, EXOC4, EXOSC10, F2, FAHD1, FAM111A, FAM120A, FAM168A, FAR1, FARSA, FARSB, FAU, FBLN2, FBN1, FBXW11, FDXR, FGF2, FH, FHL2, FIP1L1, FKBP1A, FKBP9, FLG2, FLII, FLOT1, FLOT2, FN1, FSIP2, FTSJ3, FXR1, FYTTD1, G3BP1, G3BP2, GALNT2, GAR1, GART, GAS6, GATD3, GBE1, GCDH, GET3, GFPT1, GJA1, GLIPR2, GLOD4, GLRX3, GLYR1, GNA11, GNAI2, GNAI3, GNAQ, GNL2, GNL3, GNS, GOT1, GPD2, GPNMB, GPX1, GPX4, GPX8, GRB2, GRHPR, GRWD1, GSR, GSS, GSTM1, GSTM3, GSTO1, GTF2I, GTPBP4, H1-10, H2AZ2, HACD3, HADH, HADHB, HARS1, HAT1, HBA1, HDAC2, HDLBP, HERC4, HEXB, HIBADH, HIVEP2, HK1, HKDC1, HLA-B, HM13, HMGB1, HMGCL, HNRNPA1, HNRNPA2B1, HNRNPA3, HNRNPAB, HNRNPD, HNRNPDL, HNRNPH1, HNRNPH2, HNRNPH3, HNRNPU, HNRNPUL2, HOOK3, HP1BP3, HPRT1, HRNR, HSDL2, HSP90AA1, HSP90AB1, HSP90B1, HSPA1A, HSPG2, HUWE1, HYOU1, IARS1, IARS2, IDH1, IDH3A, IFIT2, IFT172, IGF2BP1, IGF2BP2, IGF2BP3, IGFBP5, IKBIP, ILK, IMMT, IMP3, IMPDH2, INA, INF2, IPO7, IPO9, IQGAP1, ITGA2, ITGA5, ITGAV, ITGB1, ITPR3, JCAD, JUNB, JUP, KANK2, KARS1, KCNMA1, KDM1A, KHDRBS1, KIF1B, KIF3C, KIF5B, KLC1, KPNA1, KPNA2, KPNA3, KPNA4, KPNA6, KTN1, LAMA4, LAMB2, LAMC1, LAMP1, LAP3, LARP1, LARS1, LAS1L, LASP1, LDHB, LEMD2, LGALS1, LGALS7, LIMA1, LMAN1, LMAN2, LMCD1, LMNA, LMNB2, LMO7, LONP1, LOXL2, LOXL4, LRPPRC, LRRC47, LRRC59, LRRFIP1, LSM12, LSS, LUC7L2, LUC7L3, MACF1, MACROH2A2, MAGED2, MAGOHB, MAGT1, MAP1A, MAP4, MAP7D1, MAPK1, MAPK4, MARCKS, MARK2, MAT2A, MBD1, MBOAT7, MCCC2, MCM2, MCM3, MCM3AP, MCM4, MCM5, MCM6, MCM7, MDC1, MDH1, ME1, ME2, METTL26, MFAP1, MGST1, MKI67, MLEC, MME, MOGS, MOV10, MPHOSPH10, MPRIP, MRC2, MRE11, MRPL22, MRPL24, MRPL46, MRPS17, MRPS18B, MRPS34, MRTO4, MSH2, MT-CO2, MTA2, MTCH2, MTDH, MTHFD1, MTHFD1L, MTOR, MTREX, MTX2, MUC16, MVP, MX2, MXRA5, MYADM, MYBBP1A, MYDGF, MYL12B, MYL9, MYO1B, MYO1C, MYO1D, MYO1E, MYO5A, MYO6, NAA15, NACA, NAGK, NAMPT, NAP1L1, NAP1L4, NARS1, NBAS, NCBP3, NCEH1, NCKAP1, NCLN, NCOA5, NDUFA10, NDUFA9, NDUFB10, NDUFS2, NDUFS3, NDUFS7, NDUFV1, NEFL, NES, NEXN, NHP2, NIBAN2, NIFK, NIP7, NIPSNAP1, NIPSNAP2, NIPSNAP3A, NME1, NME2, NMNAT1, NMT1, NNT, NOC3L, NOL11, NOL6, NOLC1, NOMO1, NOP2, NOP53, NPEPPS, NPM1, NRM, NSDHL, NSF, NSUN2, NT5E, NUCLEOLIN, NUDT21, NUFIP2, NUP107, NUP133, NUP153, NUP155, NUP160, NUP188, NUP35, NUP37, NUP43, NUP50, NUP54, NUP62, NUP85, NUP93, NVL, NXF1, NXN, OASL, OAT, OGDH, OGT, OLA1, OSBPL3, OSBPL5, OTUB1, OXCT1, PA2G4, PAFAH1B1, PAICS, PALLD, PALM2AKAP2, PAPSS2, PARK7, PARP1, PARP4, PARVA, PAXBP1, PCBP1, PCBP2, PCID2, PCK2, PCLO, PCMT1, PCYOX1, PCYT1B, PDCD11, PDGFRB, PDHA1, PDHB, PDIA4, PDLIM1, PDLIM5, PDS5A, PDS5B, PEBP1, PES1, PFKL, PFKP, PFN2, PGAM5, PGD, PGK1, PGLS, PGM1, PGRMC2, PHIP, PHLDB2, PICALM, PIGK, PIGS, PIGU, PIN1, PIP, PITPNB, PITRM1, PIWIL4, PKHD1L1, PLEC, PLIN3, PLOD2, PLOD3, PLS1, PLS3, PML, PMPCA, PMPCB, PNN, POFUT1, POLDIP3, POLR1A, POLR2A, POLR2C, POLR2H, POM121, POP1, POR, PPHLN1, PPIL1, PPM1G, PPP1CB, PPP1R12A, PPP1R18, PPP1R9B, PPP2CA, PPP2R1A, PPP2R2A, PPP3CB, PRAF2, PRDX1, PRDX2, PRDX3, PRDX5, PRKACA, PRKAR1A, PRKAR2A, PRKCA, PRKCSH, PRKDC, PRMT1, PRPF19, PRPF31, PRPF4, PRPF6, PRPF8, PRPS2, PRRC2A, PRRC2B, PRRC2C, PRSS23, PSAT1, PSMA1, PSMA2, PSMA3, PSMA4, PSMA5, PSMA6, PSMA7, PSMB2, PSMB3, PSMB5, PSMB6, PSMB7, PSMC1, PSMC3, PSMC4, PSMC5, PSMC6, PSMD1, PSMD11, PSMD12, PSMD13, PSMD14, PSMD2, PSMD5, PSMD6, PSME1, PSME2, PTK7, PTPN1, PUF60, PURA, PWP2, PXN, PYCR1, PYGB, PYHIN1, QKI, RAB11B, RAB11FIP2, RAB13, RAB18, RAB21, RAB2A, RAB32, RAB34, RAB5A, RAB5B, RAB5C, RAB8A, RAC1, RAI14, RALA, RALB, RALY, RAN, RANBP2, RANGAP1, RAP2B, RARS1, RBBP4, RBFOX2, RBM12B, RBM15, RBM15B, RBM17, RBM28, RBM3, RBM34, RBM4, RBM6, RBM8A, RBMX, RBPMS, RCC1, RCN1, RCN2, RDH11, RECQL, RELA, RER1, RFX7, RGPD5, RHBDF1, RHEB, RHOA, RHOC, RHOG, RNMT, RNPS1, RPA1, RPL10, RPL12, RPL13, RPL14, RPL17, RPL18, RPL19, RPL22, RPL23, RPL23A, RPL24, RPL27, RPL27A, RPL28, RPL30, RPL31, RPL34, RPL35, RPL35A, RPL36, RPL36AL, RPL37A, RPL38, RPL7, RPL7L1, RPL9, RPLP0, RPLP1, RPLP2, RPRD2, RPS10, RPS11, RPS13, RPS14, RPS15, RPS15A, RPS17, RPS18, RPS19, RPS20, RPS21, RPS23, RPS24, RPS25, RPS26, RPS27, RPS27A, RPS28, RPS29, RPS3, RPS4X, RPS4Y1, RPS5, RPS9, RPSA, RRAGD, RRAS, RRAS2, RRBP1, RRM1, RRP12, RRP1B, RRP9, RRS1, RSRC2, RSU1, RTCB, RTN4, RTRAF, RUVBL1, RUVBL2, S100A10, SACM1L, SAE1, SAFB, SAFB2, SAMM50, SAR1A, SARNP, SART1, SCAF11, SCFD1, SDHA, SEC11A, SEC13, SEC22B, SEC23IP, SEC24C, SEC24D, SEC31A, SEC63, SEH1L, SERBP1, SERPINB6, SERPINC1, SERPINE1, SF1, SF3A1, SF3B1, SF3B2, SF3B3, SF3B5, SF3B6, SFXN1, SFXN3, SGCD, SGPL1, SIPA1L1, SIPA1L3, SKIC8, SKP1, SLC1A5, SLC25A1, SLC25A10, SLC25A13, SLC25A24, SMARCA1, SMARCA4, SMARCA5, SMC1A, SMC2, SMC3, SMC4, SMTN, SMU1, SND1, SNRNP200, SNRNP40, SNRNP70, SNRPA, SNRPA1, SNRPC, SNRPD1, SNRPD2, SNRPD3, SNRPE, SNRPN, SNTB2, SNU13, SNW1, SNX1, SNX18, SNX9, SOD2, SON, SP100, SPATS2L, SPCS2, SPCS3, SPR, SPTAN1, SPTBN1, SPTLC2, SQOR, SRC, SRI, SRM, SRP68, SRP72, SRPRA, SRPRB, SRRM1, SRRM2, SRRT, SRSF1, SRSF10, SRSF2, SRSF4, SRSF6, SRSF7, SRSF9, SSB, SSBP1, SSR1, SSR3, SSR4, ST13, STAT1, STAU1, STING1, STOM, STOML2, STT3B, SUB1, SUCLA2, SUCLG1, SUCLG2, SUGP2, SULF1, SUMO2, SUN1, SUN2, SURF4, SVIL, SYNE1, SYNE3, SYNM, SYNPO, SYNPO2, TAF15, TALDO1, TARDBP, TARS1, TASOR, TBL2, TCF12, TCIRG1, TECR, TES, TEX10, TFIP11, TGFB1I1, TGFBI, TGM2, THBS1, THOC2, THRAP3, THSD4, THY1, TIA1, TIMM44, TIMP3, TJP1, TJP2, TLN1, TLN2, TM9SF3, TMED10, TMED2, TMED7, TMEM43, TMOD3, TMX2, TMX3, TNC, TNPO1, TNS1, TNS3, TNXB, TOMM40, TOP1, TOP2B, TOR1AIP1, TP53BP1, TPM4, TPP2, TPR, TPT1, TRA2A, TRA2B, TRAM1, TRAP1, TRIM21, TRIM28, TRIOBP, TRIP12, TSLIG3A, TST, TTN, TUBG1, TUBGCP3, TWF1, TXN, TXNRD1, U2AF1, UACA, UAP1, UBAP2L, UBE2N, UBR4, UBTF, UCHL1, UFL1, UPF1, UQCRC1, UQCRFS1, USO1, USP10, USP14, USP5, USP6NL, USP7, USP9X, UTP14A, UTP15, UTP18, UTP20, UTP4, UTP6, UTRN, VAMP3, VAPA, VASP, VAT1, VCAN, VCL, VCP, VIM, VPS26A, VPS29, VPS35, WDR12, WDR18, WDR3, WDR43, WDR46, WDR75, WDR82, XPNPEP1, XPO1, XPOT, XRN2, YARS1, YBX1, YBX3, YIF1A, YLPM1, YWHAB, YWHAH, YWHAQ, YWHAZ, ZAN, ZC3H14, ZC3HAV1, ZFP91, ZFR, ZMPSTE24, ZNF281, ZNF638, ZNF703, ZYX
